Paper: PMC10963282
Source: Rummagene, which extracts columns of genes from supplementary tables. Genes are given as human symbols even where the study used another organism, and not in the table's order.

Column: ACN3-11-729.nxml-Table_2-Endpoint
Genes (7): VCAN, TNFRSF10A, CDCP1, SPP1, CXCL13, TNFSF13B, CXCL9

Column: ACN3-11-729-s002.docx-4-Biomarker
Genes (5): GFAP, CXCL13, VCAN, TNFRSF10A, FLRT2

Column: ACN3-11-729-s002.docx-5-Assay
Genes (12): FLRT2, VCAN, TNFSF13B, APLP1, CXCL9, CDCP1, SPP1, CD6, GFAP, PRTG, CNTN2, TNFRSF10A

Column: ACN3-11-729-s002.docx-6-Biomarker
Genes (7): SERPINA9, GFAP, TNFRSF11B, CD6, MOG, PRTG, TNFSF13

Column: ACN3-11-729-s002.docx-7-Abbreviation
Genes (18): MOG, TNFRSF10A, TNFSF13B, CCL20, TNFRSF11B, CNTN2, PRTG, CDCP1, APLP1, VCAN, GFAP, SERPINA9, SPP1, FLRT2, CXCL9, COL4A1, CD6, CXCL13
